Paper: PMC5763504
Source: Rummagene, which extracts columns of genes from supplementary tables. Genes are given as human symbols even where the study used another organism, and not in the table's order.

Column: 12920_2017_Article_302.nxml--Term
Caption: Next, to identify what governed the processes overall, 4**5**  Top 10 proteins interacting with the 457 genes identified by TD-based unsupervised FE, which were listed by Enrichr (“Transcription factors PPI”)ILF3ESR1RAD21HTTILF2ESR2ATF2NR3C1TP53TP63
Genes (10): ATF2, ESR1, ESR2, HTT, ILF2, ILF3, NR3C1, RAD21, TP53, TP63
